Paper: PMC10300016
Gene lists read by software from the paper's tables and supplementary files (Rummagene). Names were converted to human gene symbols, whatever the organism studied; row order is not kept.

Column: 41598_2023_37586_MOESM2_ESM.docx-5-Gene_name
Caption: was considered within or close to the region of candidate lethal haplotypes (Supplementary material—Table **S1**)  Supplementary Tables
Genes (63): EFCAB14 CHDH WFDC1 KLRG1 MYDGF TCF21 MTUS2 GRIK2 CYP4A11 TBPL1 NAA35 IL17RB BEND5 AUH TUT7 FGD3 PHC1 TIPE1 ACTR8 CYP4X1 UHRF1 PLAAT5 GSE1 CACNA2D3 SELENOK KLRB1 EYA4 PATJ LIN28B IPPK ATP2C2 M6PR TRABD2B SPATA6 SLC22A10 ISCA1 A2ML1 SLC2A12 NLGN1 USP25 CACNA1D CDH13 NFIA MPHOSPH6 SLC22A6 CYP4A22 CRYBB1 BICD2 GOLM1 FEM1A PLIN3 MEAK7 LGALS12 SLC22A8 A2M ROR2 SLC22A9 TICAM1 DPP9 SLC5A9 CYP4B1 ARRDC5 POPDC1

Column: 41598_2023_37586_MOESM2_ESM.docx-6-Gene_name
Caption: was considered within or close to the region of candidate lethal haplotypes (Supplementary material—Table **S1**)  Supplementary Tables
Genes (158): TAF15 ALDOC ENTPD5 CANT1 COBLL1 MYO1D NR2E1 CCT6B POPDC1 SOCS3 TBX4 ALDH6A1 UNC119 OMG KLRG1 UNC45B MTUS2 STK39 ABCD4 CD164 AATF PATJ NLE1 UTP6 TEX26 A2M MGAT5B SMPD2 UBE2O SDF2 CTDSP2 MYO18A NF1 M6PR LIN28B TIMP2 CCL11 EVI2A MMP28 VSX2 TLCD3A LIG3 GLOD4 SUPT6H ENGASE SSH2 NSRP1 SLC6A4 SLC13A2 PIGS LGALS3BP ALOX5AP SCN1A RBFOX3 VRTN CERS6 CCL2 CDH13 SYNGR2 RGS6 CRLF3 GPATCH2L ZNF410 BATF NUFIP2 CUEDC1 BLTP2 UBALD2 FOXN1 SPHK1 GRB14 ATG5 TANGO6 RIMKLB ATP23 FNDC8 EXOC7 C1QTNF1 MAP3K9 COQ6 MSI2 TMEM235 NLK MRPS23 SUZ12 VEZF1 TTC9 SRSF1 TMC6 RSKR CYGB SLC7A1 TNRC6C PRDM1 XIRP2 ST6GALNAC2 EVI2B ATAD5 ST6GALNAC1 UBL3 FAM161B CDH1 PRPSAP1 ASCC3 AFMID AANAT EFCAB5 RAB11FIP4 CRYBA1 SCN2A NXN BIRC5 NFIA MEDAG SPAG5 PPIL6 CCDC182 LHX1 PHC1 TMEM132E A2ML1 USP36 QRICH2 COPRS MICAL1 SEPTIN9 SNX3 AP2B1 AFG1L PREP GAS2L2 DYNLL2 CYTH1 KATNAL1 CDH3 RNF157 MFSD11 ASIC2 GEMIN4 PCNX1 FOXJ1 LIN52 RAD51D FIGN KLRC1 CSRNP3 JDP2 RASL10B ZNF830 DNAH17 POPDC3 DPF3 BBOF1 MRM3 RFFL PGS1 TK1 RHBDF2

Column: 41598_2023_37586_MOESM2_ESM.docx-7-Gene_name
Caption: was considered within or close to the region of candidate lethal haplotypes (Supplementary material—Table **S1**)  Supplementary Tables
Genes (370): APOBEC1 AHDC1 MAP2K2 PAN3 CHDH STMN1 PROX2 TMC8 CYP4B1 CAPS HMG20B LRG1 TMC6 MAN1C1 KLRB1 MCOLN1 SLC39A3 TENT5B GALE PEAK3 LINGO3 KDM4B TIMM13 YJU2 TIPE1 OLR1 APBA3 ERAP2 DOHH M6PR RBBP4 RPA2 PNPLA6 ASCC3 ADGRE1 LSM7 TRABD2B SF3A2 TMEM94 FGR SEBOX RAB3B LYPLA2 CATSPER4 PTGR2 EXTL1 PEX11G PHC1 ALDH6A1 NXN SHD AUNIP TLE2 ISCA2 GNG7 MTFR1L DUS3L TEKTIP1 RPL36 STIL MRPL54 FAM76A CLEC12A FZR1 CAST SLC9A1 TAL1 ARHGEF18 LIN52 GPN2 TAS2R7 TMIGD2 TIMM22 POLDIP2 AICDA ZBTB8A CYP4A11 RPS6KA1 SYNC MACO1 DPP9 RFX2 ITIH4 SMIM24 AMH ZNRF4 PPP1R8 LIN28A PITPNB UHRF1 NDUFA11 ASAP3 TSLIG1 FLT1 GADD45B AP3D1 NISCH SPPL2B VMA12 TAS2R10 TMPRSS9 PIGV CSMD2 IFT20 PRR22 CDKN2C POMP VSX2 TNRC6C COQ6 ZNF593OS MOB3A DAB1 CMPK1 PIP5K1C SLC5A9 TBXA2R VTN YARS1 ACTR8 HMGB4 PLIN4 TCEA3 LNPEP MFSD12 RAX2 STXBP2 CAMSAP3 AFG2A ZBTB7A TMEM97 MFAP5 LDLRAP1 TAS2R8 CEP85 DHDDS YBX3 MLLT1 MN1 SH3GL1 CRYBB2 SSH2 GLRX LGALS9 PIWIL3 THEMIS2 PIAS4 CACNA1D CCL8 FAF1 ACSBG2 ERAP1 KSR1 ATCAY E2F2 SYNDIG1L THOP1 FAM161B ARRDC5 FCF1 SEMA6B CCL1 IL17RB SMPDL3B ERG28 GPATCH3 ELL2 ZNF555 RPL11 NFIA LYRM9 ENTPD5 ZNF593 NPC2 SAFB HPS4 WSB1 PTPRS TK1 SAFB2 KDF1 A2ML1 SMIM10L1 FAM110D NEK4 JSRP1 NOS2 NMRK2 GPR3 RIMKLB STXBP4 CLEC9A PCP2 TNNC1 ABR FEM1A PAFAH2 MKNK2 TTLL5 TGFB3 AFMID MICOS13 KLRD1 MTUS2 GABARAPL1 TKT NFIC SYNGR2 EYA3 GRK3 POPDC1 MYDGF OSBPL9 TLE6 SPRY1 CDK8 XAB2 S1PR4 ZNF358 CLEC12B HMGB1 KLRK1 ASPHD2 HSD11B1L DCP1A MPND STX12 NCLN ZNF554 SELENON LMNB2 TTC28 SLC46A1 XKR8 ZDHHC18 VRTN GIPC3 CNKSR1 SFN IFI6 MAP3K6 SYTL1 NHSL3 DAPK3 YLPM1 STIMATE TRIM63 CRYBB3 RHOBTB3 SIRT6 CACTIN FAM81B FUCA1 ARHGEF10L PITHD1 TMEM222 PLIN5 TNFAIP1 CREB3L3 SELENOK FOXD2 EBI3 TAS2R46 BEND5 WASF2 PLEKHJ1 NR0B2 EFNA5 ITIH1 LONP1 CYP4X1 VMAC HMGCL CD164L2 NT5DC2 GNA11 NUDC ZNF410 FOXE3 KANK4 SPATA6 GNA15 SEZ6L DIRAS1 FUT6 BBOF1 UBXN6 KLRG1 PDZK1IP1 SGSM1 PBRM1 FLVCR2 RNF6 A2M TLE5 TAS2R42 ABCD4 ID3 LRTM1 DOT1L GRIK2 CHAF1A ELOA PAQR7 KATNAL1 SGTA AREL1 WDTC1 TMEM52B WASF3 PLIN3 LTBP2 FSD1 OAZ1 EEF2 FER FBXL17 MATK SRSF10 KIAA1671 CYP4A22 CASKIN2 RANBP3 LIX1 GRB2 TICAM1 TRNP1 CNR2 SFMBT1 NRDC MYO18B CATSPERD TSEN54 IZUMO4 CACNA2D3 RFT1 HDGFL2 GPR12 CLEC7A LLGL2 MCTP1 IFT43 SAXO5 TJP3 STAB1 CLEC1A PDIK1L PRKCD CLEC1B FOXN1 PET100 STAP2 STYK1 LHFPL7 UQCC5 SLC13A2 PNRC2 SLC30A2 SARM1 MUSTN1 CELF5 NRTN FNDC5 S100PBP LIN28B ELAVL4 BATF ARID1A ITIH3 ZFR2
